Source: Rummagene, which extracts columns of genes from supplementary tables. Genes are given as human symbols even where the study used another organism, and not in the table's order.

Genes (778): AASDHPPT ABCA5 ABCC8 ABCD3 ABCF1 ABHD16A ABR ACAT1 ACBD5 ACBD6 ACTG1 ACTR10 ADIPOR1 AGO2 AGRN AHCYL1 AHSA1 AKAP11 AKIRIN2 ALG2 ALKBH5 AMER3 AMPD2 ANAPC13 ANKHD1 AP1G2 AP2A1 AP2A2 APOC3 APOE APPL2 ARAF ARF4 ARHGDIA ARHGEF2 ARID4B ARL15 ARL5B ARL8A ARMC8 ARNT2 ARPC5L ARPP19 ARRDC1 ARRDC3 ARVCF ASAH1 ASCL1 ATAD1 ATF6B ATP13A3 ATP2B1 ATP5F1D ATP5IF1 ATP5MC3 ATP5MK ATP5PB ATP5PD ATP6V1A ATP6V1D ATP6V1G1 ATP8B2 ATRX ATXN10 ATXN2 B4GALT5 B4GAT1 BAG1 BASP1 BAZ2A BCL7B BCOR BET1L BIN1 BLTP2 BMI1 BMPR1A BRD3 BRD4 BRINP3 BSCL2 BSG BTBD7 C19orf53 C1orf122 C6orf120 CACNA1D CALB2 CALD1 CALM1 CALY CAMK1D CAMK2N1 CAMTA1 CAND1 CANX CAPZA2 CASD1 CBFB CBX4 CBX5 CBX6 CCDC124 CCDC28B CCDC50 CCDC8 CCNC CCNG1 CCSER2 CD151 CD68 CD74 CD81 CD99 CDC16 CDC42SE2 CDC5L CDCP1 CENPB CERT1 CFAP36 CFL1 CGGBP1 CGN CHD4 CHD9 CHM CHMP1A CHMP1B CHMP2A CHST9 CISD1 CKB CLCN3 CLCN7 CLDND1 CLK1 CLPP CLTB CMAS CMTM6 CNGA3 CNNM3 CNPY3 COA4 COL5A2 COMMD6 COMMD7 COPB1 COPE COPS2 COPS5 CORO1B COX6C CPD CPEB4 CPNE1 CRIPT CSNK1D CSTPP1 CTTN CUL3 CXXC4 CYB5R1 CYB5R3 CYCS CYP51A1 CYSTM1 CYTH2 DCAF5 DCAF7 DCTD DCTN3 DCTN6 DCXR DDR1 DDRGK1 DEAF1 DENND4A DGUOK DHRS7 DHX15 DHX36 DHX9 DIPK1B DKK3 DMAP1 DMWD DNAJA1 DNAJC10 DNAJC3 DNAJC5 DNAJC7 DNASE2 DPH3 DPP10 DPP6 DYNC1H1 DYNLT1 ECHS1 EDEM3 EEF1B2 EGLN1 EGR1 EIF2S3 EIF3J EIF4A2 EIF4G1 EIF4G2 ELL2 ENO1 ENSA ERO1B ESYT1 ESYT2 ETFA ETFB ETFDH ETS2 EVA1B EXOC2 EZR FAM168A FAM174A FAM234A FAM3C FAR1 FARSA FASTK FBRS FBRSL1 FBXL16 FBXO2 FBXW2 FBXW5 FDFT1 FEV FIBP FLOT2 FNIP2 FNTA FOS FOXA2 FSTL5 FTH1 FUCA1 FXR2 FZR1 GAA GAD2 GADD45GIP1 GALNT1 GATAD2B GCHFR GDF15 GGNBP2 GINM1 GIPC1 GIT1 GLRX3 GLS GMFB GNA11 GNAI2 GNG2 GNL3 GOLM1 GOLM2 GPI GRAMD2B GRSF1 GSK3A GSTA4 GTF2A2 GTF2F1 GTPBP2 GTPBP6 GUSB H1-0 H1-10 H3-3A HADH HDAC1 HDAC2 HDAC5 HDGF HEXB HIRA HM13 HMGN1 HNF1A HNRNPAB HNRNPC HNRNPL HNRNPUL1 HNRNPUL2 HSD17B4 HSP90AB1 HSPA5 HSPE1 HUWE1 HYAL2 IAH1 IARS2 IDI1 IFT57 IGBP1 IGF2BP2 IGFBP5 INA INS IP6K2 IREB2 IRF2BP2 IRF2BPL ISCU ISYNA1 ITCH JAZF1 JPT2 JTB KANSL1 KCNJ6 KCNMA1 KCTD12 KDELR2 KDM1A KDM2A KDM6B KHNYN KHSRP KIDINS220 KIF12 KIF3A KIF5C KLC1 KLC2 KLHL15 KMT2D KMT2E KTN1 KXD1 LAMTOR3 LAPTM4A LARP4 LASP1 LATS1 LGALS3BP LGMN LIN7C LIPA LLGL2 LMBRD1 LMNA LMX1B LRCH2 LRIG1 LRP5 LRPPRC LRRC47 LSAMP LSM14B LSM4 LSS LTBP3 LUC7L MAGED2 MAN2A1 MAN2A2 MANBA MANF MAP1B MAP1LC3B MAP2 MAP2K2 MAP2K4 MAP3K4 MAPK10 MAPK14 MAPK3 MAPK6 MAPK8IP1 MAPKAPK2 MARCHF9 MARK2 MAVS MBOAT2 MBOAT7 MCF2L MCOLN3 MED14 MED8 MEIS1 MEST MFAP2 MFF MFSD6 MIB1 MICAL1 MIDN MIMS2 MKLN1 MLEC MLLT6 MLST8 MMGT1 MOB4 MOCS2 MOGS MPC2 MPRIP MROH1 MSI2 MSMO1 MT-CO2 MT-ND3 MTA1 MTCL3 MTDH MTERF4 MTFR1L MTMR1 MVK MXD4 MYDGF MYG1 MYO10 MYO18A MYO1D NACC1 NAT14 NAXE NBEA NDRG3 NDUFA11 NDUFB1 NDUFB10 NDUFB4 NDUFB7 NDUFC2 NDUFS1 NDUFS4 NDUFV2 NDUFV3 NECAB3 NECTIN1 NECTIN2 NF1 NKX2-2 NKX6-1 NMD3 NME3 NME4 NOL4 NOP53 NPEPPS NPTX2 NR2F6 NRAS NRDC NRXN1 NSA2 NT5DC2 NUFIP2 NUS1 NYNRIN OAZ1 ONECUT2 ORMDL1 OSBP2 OTUB1 OTUD5 P4HA2 PAFAH1B3 PANK3 PAPOLA PBX3 PCBP4 PCDH1 PCDHA4 PCM1 PCMTD1 PCSK1N PDE4D PDZRN3 PEBP1 PFDN5 PFKP PHF10 PHF12 PHF14 PHF3 PI4KB PIGT PIK3R2 PIN1 PJA2 PKDCC PKIB PKN1 PLCB4 PLEKHA1 PLEKHG3 PLEKHG6 PLPPR5 PLXNA2 PMVK PNPLA2 PODXL2 POLR1D POLR2B POLR2H POLR2L PPM1A PPM1B PPP1R7 PPP1R9B PPP2CA PPP4C PPP6C PPP6R3 PRAF2 PRDX3 PRKAA1 PRKACB PRMT2 PROC PRPF19 PRPF40A PRRC2A PSAP PSD3 PSMA7 PSMC2 PSMD13 PTEN PTMS PTP4A3 PTPRT PTS PUF60 PUM2 PXN PYGB PYGO2 QRICH1 R3HDM4 RAB11B RAB3GAP1 RAB3IP RAB4A RAB5A RAB7A RABGGTB RACK1 RAD21 RAD23A RAD23B RAP1A RBM25 RBM47 RBM6 RBMX REEP3 RETREG2 RFK RFX6 RGP1 RHOA RHOC RIMBP2 RNF114 RNF5 RNH1 RNPS1 ROCK1 RRAGD RTF1 RTKN RTN4RL2 RTRAF S100A13 SAFB2 SC5D SCAF1 SCAMP4 SCCPDH SCFD1 SCG2 SCN3B SDR39U1 SEC14L1 SEC24C SEL1L SERPINF2 SERPINI1 SESN2 SESN3 SEZ6 SF3A2 SF3B3 SGSM3 SH3GLB1 SH3PXD2A SHISA5 SHOC2 SLC16A12 SLC25A11 SLC25A3 SLC25A39 SLC25A46 SLC25A5 SLC29A4 SLC30A9 SLC35G2 SLC35H1 SLC36A4 SLC38A10 SMAD2 SMAD5 SMG5 SMIM10L1 SMIM15 SMIM30 SMOC1 SNRPB2 SNX13 SNX14 SNX17 SNX3 SNX4 SOAT1 SOX4 SOX5 SPATA20 SPCS1 SPG7 SPTBN1 SPTSSB SRP68 SRP72 SRP9 SRPRA SRRM1 SSR3 SSRP1 ST6GAL1 ST6GALNAC6 STK40 STT3A STX1A STXBP2 STXBP5 SUCO SUMO3 SUPT16H SVIP SYMPK SYT11 SYT4 TACC2 TAF10 TAF13 TAX1BP3 TBC1D16 TBL1X TCAF1 TCEAL3 TEAD1 TENT5C TESK1 TFE3 THAP11 TIA1 TIMM13 TIMM8B TLE5 TLK1 TMEM167A TMEM219 TMEM259 TMEM59L TMEM63C TMEM9B TMF1 TMSB4X TNPO2 TNRC6B TOMM5 TOMM7 TOMM70 TPD52L2 TPH1 TRIM24 TRIM8 TRIQK TRO TSC22D1 TSG101 TSPAN1 TSPAN33 TSPAN7 TSPYL4 TSR3 TSSC4 TTC3 TTC7B TTR TUT4 TXNDC11 TXNDC17 UAP1 UBA3 UBA52 UBA6 UBB UBE2A UBE2B UBE2Q1 UBE2Q2 UBE3A UBE3C UBXN1 UBXN6 UFM1 UGDH ULK1 UNC13A UQCC1 USP12 USP14 USP25 USP33 VAPB VARS1 VASP VAT1 VBP1 VGF VMA22 VPS25 VPS36 VPS39 VPS52 VPS54 WASHC4 WASL WDFY1 WIZ WNK1 WWOX XBP1 XRN1 YBX1 YIPF4 YTHDF2 YTHDF3 YWHAG ZBTB10 ZC3H15 ZC3H7B ZCCHC3 ZCRB1 ZDHHC20 ZFAND1 ZFP36L2 ZFR ZMYM3 ZNF146 ZNF24 ZNF264 ZNF467 ZNF580 ZNF638 ZNF655 ZNF706 ZNF768 ZNRF2
Column: media-3.xlsx-Sheet1-Endocrine_progenitors_MDA5_946T_-_Ctrl_vs_poly_I_C_24_h

Genes (510): ABCA5 ACBD5 ACVR1C ADGRG4 ADIPOR1 AGAP1 AGRN AIFM1 AKAP8L ANAPC13 ANAPC16 ANKHD1 AP1S1 AP2A2 AP2M1 ARHGDIA ARHGEF12 ARHGEF2 ARHGEF7 ARL15 ARL5B ARL8A ARNT2 ARPP19 ARRDC3 ARRDC4 ASCL1 ATF6B ATG4B ATOX1 ATP11B ATP13A3 ATP2A2 ATP5MC3 ATP6AP1 ATP6V0A1 ATP6V0C ATP6V1A ATP6V1F ATP8B2 ATRX ATXN10 B2M B4GAT1 BAZ1B BAZ2A BBLN BCL7B BCOR BIN1 BPTF BRD3 BSN BTG2 C1orf122 C2CD5 C6orf120 CACNA1D CACNA1H CADM1 CALY CAMK1D CAMTA1 CANX CARHSP1 CASD1 CBFB CBX4 CBX5 CCDC124 CCDC28B CCNG1 CCNL1 CCNL2 CCSER2 CD151 CD59 CD63 CD68 CD74 CDC42BPG CDC73 CDK16 CDK5RAP3 CELF2 CERS4 CERT1 CHD9 CHMP2A CHMP5 CHTOP CIRBP CLCN4 CLDND1 CLIP4 CLTB CMTM6 CNBP CNPY3 COA4 COL4A5 COL5A2 COMMD7 COPB1 COPE CORO7 COX6C CPD CPNE1 CPSF7 CUL3 CYB5A CYP51A1 CYTH2 DAAM1 DACH1 DCTN3 DCXR DDIT3 DDT DDX17 DENND4A DGUOK DHRS7 DHX36 DIPK1B DMTF1 DMWD DNAJA1 DNAJC10 DNAJC5 DNASE2 DOK4 DPP10 DPP6 DPYSL2 DSG2 DST DYNC1H1 EDEM3 EEF1B2 EEF1G EEF2 EIF2S3 ELAPOR2 ELFN2 ELOVL5 ENO1 ERO1B ETFB EVA1B FAR1 FARSA FBXL16 FBXW5 FGD4 FH FLCN FLVCR1 FNIP2 FOCAD FOXK2 FSTL5 FTL FXR2 GAA GCG GCHFR GCNT1 GID8 GIT1 GLS GNA11 GNAI2 GNAI3 GOLM1 GOLM2 GOSR2 GPAT4 GPC1 GPC3 GPHN GPI GPX4 GRIPAP1 GSK3A GSR GSTM3 GUSB H1-2 H3-3A HBS1L HDAC6 HDGF HERPUD1 HM13 HNRNPAB HNRNPC HNRNPL HNRNPUL2 HOOK1 HS2ST1 HSP90AB1 HYAL2 ID1 IFI27L2 IGF2BP2 INA INS IRF2BP2 ISCU ISL1 ISYNA1 ITCH IWS1 JMJD1C JTB JUN KCNMA1 KDM2A KDM6A KDM6B KHNYN KHSRP KIDINS220 KIF1B KLC2 KLF6 KMT2D KMT2E KXD1 LAPTM4A LARP4 LATS1 LENG8 LGMN LIPA LLGL2 LMBRD1 LMNA LMX1B LRCH2 LRIG1 LSAMP LSM14B LSM4 LTBP3 LUC7L3 LY6H MACROH2A1 MAF1 MANF MAP1LC3A MAP2 MAP3K4 MAPK10 MAPK14 MAPK3 MAPK6 MAPRE1 MARCHF8 MAVS MAX MED25 MED8 MEIS1 MEST METRN MFAP4 MGST3 MICAL1 MKLN1 MLLT6 MLST8 MOGS MPC2 MT-ND3 MT-ND4 MTCH1 MTERF4 MXD4 MYG1 MYH14 NAXE NBEA NDUFA11 NDUFA3 NDUFAB1 NDUFAF3 NDUFB10 NDUFB9 NDUFV2 NDUFV3 NECTIN3 NF1 NKTR NKX2-2 NME2 NME3 NME4 NOP53 NPEPPS NPHS1 NR2F6 NRXN1 NSF NSMCE3 NUS1 ONECUT2 PAFAH1B3 PANK3 PAPOLA PBX3 PCBD1 PCBP4 PCDHA4 PCM1 PDE3B PFKP PFN1 PHF12 PHF2 PHF3 PIGT PILRB PINK1 PKDCC PKM PKN1 PLA2G12A PLCB4 PLEKHG6 PLIN3 PLPPR5 PLXNA2 POFUT1 POR PPM1A PPP1R1A PPP1R7 PPP1R9B PPP4C PRKAR1A PRRC2C PSAP PSD3 PSMD13 PTP4A3 PTPRK PTPRN PUF60 PXN PYGO2 QDPR QRICH1 RAB11B RAB11FIP1 RAB15 RAB25 RAB3GAP1 RAB3IP RAB5A RAB5B RACK1 RAD21 RAD23A RAD23B RAP1A RAP1GAP RBBP7 RBFOX2 RBM25 REEP5 RFX6 RGL2 RHOA RHOB RHOC RIC3 RNF10 RNH1 RRAGD RTN4RL2 S100A13 SC5D SCD SCYL1 SDR39U1 SESN2 SESN3 SF3B5 SGCB SH3GLB1 SH3PXD2A SHISA5 SHOC2 SLC16A12 SLC25A11 SLC25A39 SLC26A11 SLC29A4 SLC35H1 SLC38A10 SMARCA1 SMARCA5 SMIM10L1 SMIM15 SMIM30 SMOC1 SNX17 SOX4 SOX5 SPATS2L SPCS1 SPECC1L SPTSSB SRP54 SRSF3 SSRP1 SST ST6GAL1 ST6GALNAC6 STARD10 STK40 STRAP STRN4 STT3A STUB1 STXBP5 SUMO3 SYT11 TAX1BP3 TBC1D16 TBL1XR1 TCEAL9 TIAL1 TIMM13 TLE5 TLK1 TMED7 TMEM132A TMEM167A TMEM205 TMEM219 TMEM259 TMEM63C TMF1 TNKS TNPO2 TNRC6B TOLLIP TOMM7 TPGS1 TPH1 TRA2A TRIM24 TRIM8 TRIO TRO TRRAP TSPAN1 TSPYL4 TSR3 TTC14 TTC17 TTC3 TTR TUBGCP6 TUT4 TXNDC11 UAP1 UBA52 UBE2Q1 UBE3A UBXN6 UNC80 UQCRB USP14 VASP VAT1 VEGFB VMA22 VPS13B VPS25 VPS36 WDFY1 WDR83OS WIZ WNT4 WSB1 WWOX XBP1 XRN1 YIF1A YPEL2 YTHDC1 YTHDF2 ZC3H15 ZCCHC3 ZDHHC14 ZFP36L2 ZMYM3 ZNF146 ZNF410 ZNF608 ZNF618 ZNF638 ZNF655 ZNF706 ZSWIM8
Column: media-3.xlsx-Sheet1-Endocrine_progenitors_MDA5_946T_-_Ctrl_vs_poly_I_C_48_h

Genes (333): ABCA3 ABHD16A ABI2 ACAT1 ACBD6 ACP2 ACTG1 ADAM9 ADSL AFF1 AGO2 AKAP11 AKIRIN2 ALDH9A1 ALG2 ALPK3 AMPD2 ARF4 ARID4B ARPC5L ARRDC3 ATF6B ATP1A1 ATP5F1A ATP5IF1 ATP6V0A1 ATXN2L B4GALT5 B9D1 BAG1 BCAR1 BCCIP BIRC6 BPTF BTBD2 BTG2 C19orf53 C1QL1 CACNA1D CADM1 CALB2 CAPZA2 CASD1 CBFB CBX4 CCDC6 CCDC8 CCNC CCNL1 CCSER2 CD63 CDC16 CDC42BPA CDC5L CDC73 CDCP1 CERS6 CGGBP1 CHD4 CHD9 CHMP1B CHURC1 CIRBP CKAP4 CNDP2 COA3 COPS5 COX17 CPEB4 CRIPT CSDE1 CSNK1D CYRIB DCXR DDOST DDX17 DENND4A DHX15 DHX9 DMAP1 DNAJB9 DNAJC3 DNAJC5 DNM1L DOCK6 DUSP16 EFCAB14 EFR3A EGR1 EIF3H EIF4B EIF4G1 EIF5B ELAPOR2 ELMO2 ESYT1 ETFB FAM199X FAM234A FBRS FBXW5 FBXW7 FDFT1 FH FLII FOCAD FOS FXR2 GAD2 GALNT1 GCG GLYCTK GNAQ GNG2 GNL3 GOLGA3 GPC3 GPR107 GPRC5C GRAMD2B H2BC21 HADHB HBS1L HDAC6 HMGN1 HNRNPA2B1 HNRNPH2 HNRNPL HSD17B4 HSPA5 HSPE1 HTATSF1 IAPP ID2 IDI1 IFNAR1 ILF2 INPP5F IRF2BPL ITGAV ITPR1 JAZF1 JTB JUNB KCNJ6 KDELR2 KDM1A KHDRBS1 KIDINS220 KIF12 KIF21A KLHL15 KTN1 LAPTM4A LATS1 LEPROTL1 LGMN LINGO1 LMBRD1 LRCH2 LYSMD2 MAB21L4 MAGED2 MAP1LC3A MAP1LC3B MAPK10 MAPKAPK2 MAPRE1 MBOAT2 METTL9 MGST2 MIA3 MIF MKLN1 MLEC MLLT3 MOCS2 MSANTD4 MSI2 MT-CO1 MT-CYB MT-ND3 MT-ND4 MTCH1 MTCL3 MTMR1 MTSS2 MYG1 MYO18A NBEA NDUFA3 NDUFB10 NDUFB8 NDUFV2 NDUFV3 NECAB3 NEFM NF1 NFE2L2 NHP2 NMD3 NONO NUS1 NYNRIN ORMDL2 P4HA2 PAFAH1B3 PAPSS1 PDXK PFDN5 PFKP PHF10 PHF3 PIGT PKIB PLEKHA1 PLIN3 PNMA2 PPP1R12A PPP3CA PPP3R1 PPP6R3 PRKAA1 PRKACB PROC PRRC2C PSD3 PSMA7 PSMD1 PSMD13 PSPC1 PTPRT QARS1 RAB11FIP1 RAB12 RABEP1 RABGAP1 RACK1 RAD21 RBBP7 RBM47 RBMX RGL2 RHEB RLIM RNF103 RNF8 RNH1 RPRD1A RTRAF SAR1B SCN3B SCYL1 SDHB SEL1L SEMA3A SENP2 SERPINF2 SEZ6L SGCB SH3KBP1 SHISA5 SIPA1L3 SLC25A1 SLC25A5 SLC26A11 SLC4A8 SMAD2 SMARCE1 SMIM32 SNRNP200 SNRNP40 SNX9 SRP68 SRPRA SRPRB SST STARD10 STT3A STX16 STXBP5 SUB1 SUMO3 SVIP SYMPK TAF10 TAF13 TAX1BP3 TCAF1 TIMM8B TMEM183A TMEM259 TMEM50A TMOD1 TMSB4X TNRC6B TPGS1 TRIM2 TRIM24 TRIQK TRIR TSR3 TTC17 TUT4 UBA52 UBE2A UBE3C UBE4A UBTD2 UGDH UNC119B UNC50 UNC80 UQCC1 USP3 VAV2 VBP1 VMP1 VPS25 VPS41 VPS54 VWA5A WDR83OS WNT4 XRN1 YTHDC1 ZC3H15 ZER1 ZFR ZMYND11 ZNF121 ZNF146 ZNF664
Column: media-3.xlsx-Sheet1-Endocrine_progenitors_MDA5_946T_-_Ctrl_vs_CVB3_24_h

Genes (275): ABI2 ACTB ACVR1C ADAM10 ADAMTS2 ADGRG4 AEBP2 AHDC1 AKIRIN1 AKT3 ALG2 AMER3 AMIGO2 AMPD2 ANAPC16 ANKHD1 ANKRD17 ANXA5 ARAF ARHGEF10L ARL6IP5 ARLN ARMCX1 ARMCX3 ARPC2 ASAH1 ATOSA ATP2A2 ATP5F1D ATRNL1 ATXN10 ATXN2 BAG1 BAHD1 BET1L BIN1 BPTF BRD3 BTBD1 BTBD7 C19orf53 C2CD5 C2orf68 CACNA2D1 CAMTA1 CAST CCS CCT6A CD2AP CDH2 CGN CHM CHPF2 CIC CLTB CNOT11 CNPY2 COMMD7 CPNE3 DDX1 DICER1 DST DSTN DUS1L DYNC1H1 EGR1 EI24 EIF1 EIF3L EIF4A2 ELL2 ELMO2 ELOVL5 ENO1 ERLEC1 ESD ETNK1 EVA1B FAM3C FBRSL1 FGD4 FLCN FNDC3A FOS FOXA2 FOXP4 GATAD2B GFPT1 GIPC1 GIPR GLG1 GNAI1 GOLGA7 GOLM2 GPAT4 GPBP1 GPC1 GRIPAP1 GSK3B GTF2I GTF3C6 HAPSTR1 HDAC1 HDAC5 HNF1A HNRNPU HOOK1 HS2ST1 HSBP1 HSP90B1 HSPA1B HSPA5 HSPH1 IER2 IP6K2 IRAK1 IRF2BPL IRGQ JAZF1 JMJD1C KCNH6 KIF1B KIF3C KLHDC2 KPNA4 KPNA6 LENG8 LRBA LRP5 LRRC42 LTAP1 LY6H MAL2 MAN2A1 MANF MAP3K12 MAP4K4 MAPK10 MAPK8IP1 MBTPS1 MCFD2 MFSD6 MGAT4A MLLT6 MT-ND2 MT-ND4 MT-ND4L MTA1 MTCL2 MVK NACC1 NCKAP1 NDUFA5 NDUFB5 NDUFB7 NDUFC2 NECTIN3 NEFM NFE2L2 NPDC1 NR3C1 NRXN1 NSF NUFIP2 OCIAD1 PAM PCBP4 PCDHA4 PCM1 PCMT1 PDCD6 PDE4D PDHB PDIA3 PKN1 PLA2G12A PLEKHB2 PLEKHG6 PNMA2 PNPLA2 PPP3CB PPP3R1 PPT1 PRAF2 PREPL PRR12 PSMB5 PSMD10 PSME4 PTPA R3HDM4 RAB10 RAB11A RAB3IP RABGGTB RANBP3 RAP1GAP RCAN2 RCN1 REEP3 REEP5 RFX3 RGL2 RHOB RHOC RMND5A RNF40 RTL5 RUFY3 SARAF SCAMP4 SCFD1 SEC24D SENP2 SENP6 SERPINI1 SESTD1 SF3A2 SH3YL1 SLC29A4 SLC38A10 SLC39A6 SLC39A9 SMAD5 SMARCA1 SMARCA5 SPECC1L SRCAP SREBF1 SRP54 SRSF3 ST6GAL1 STAG2 STMP1 STT3B SYNGAP1 SYNRG TAF10 TAF7 TCEAL1 TCEAL9 TIAL1 TIMCC TMED7 TMEM132A TMEM59 TOB1 TPD52L2 TRAM1 TRIM8 TRRAP TUBGCP6 TUSC3 UBE2D3 UBE3C UBTD2 UFM1 VAPA VPS25 VPS28 VPS41 WASL WDR26 WRNIP1 XBP1 XIAP YBX1 ZC3H15 ZCCHC3 ZFAND2B ZMYM2 ZMYND11 ZNF638 ZNF644 ZNRF2
Column: media-3.xlsx-Sheet1-Endocrine_progenitors_MDA5_946T_-_Ctrl_vs_CVB3_48_h

Genes (158): ACTG1 ADAR ADCY2 AGRN AGTRAP ANXA6 APOL1 APOL2 APOL6 ARL6IP4 ATP5IF1 B2M BLTP2 BRD4 BST2 BTN3A2 CBX6 CD68 CDK16 CERK CHMP5 CIRBP CMPK2 CMTR1 DDX60 DDX60L DPYSL2 DTX3L ECE1 EEF1G EEF2 EHD4 EIF2AK2 EIF3A EIF3L EPSTI1 FLYWCH2 GDI2 GOT2 GTPBP1 H1-3 HELZ2 HERC5 HERC6 HES1 HNRNPUL1 IFI16 IFI27 IFI30 IFI35 IFI44 IFI44L IFI6 IFIH1 IFIT1 IFIT2 IFIT3 IFIT5 IFITM2 IFITM3 IMMP1L IMMT IRAK1 IRF7 IRF9 ISG15 ISG20 KIF12 LAMP3 LAP3 LGALS3BP LGMN LRP11 LY6E MAP1B MAP2 MAP2K2 MAPK3 MARCKSL1 MAX MDK MOV10 MTURN MX1 MX2 MYD88 NAPA NDUFAF8 NLRC5 NMI NOP53 NT5DC2 OAS1 OAS2 OAS3 OGFR PARP10 PARP12 PARP14 PARP9 PIK3AP1 PLSCR1 PML PNPT1 PPM1K PRADC1 PRKD2 PSMB10 PSMB8 PSMB9 PSME1 PTPRN2 RAB13 RANGRF RIGI RNF11 RNF213 RSAD2 S100A6 SAMD9 SAMD9L SAMHD1 SCARB2 SHFL SHISA5 SLC25A1 SLFN5 SMIM32 SP100 SP110 SP140L SPATS2L STAT1 STAT2 TAP1 TAP2 TAPBP TDRD7 TMEM140 TNFSF10 TRIM14 TRIM21 TRIM22 TRIM25 TRIM5 TRIM56 UBA7 UBE2L6 UFC1 UNC93B1 USP18 VEGFB VWA5B2 XAF1 YWHAE ZC3HAV1 ZCCHC2 ZNFX1
Column: media-3.xlsx-Sheet1-Proliferating_cells_MDA5_946T_-_Ctrl_vs_IFNa_24_h

Genes (140): ACTG1 ADAR AGRN AGT AGTRAP AHCY ANAPC11 ANKFY1 APOL1 APOL2 APOL6 ASS1 ATP5MC2 ATP5MG B2M BBLN BST2 BTN3A2 CAMK2N1 CBX6 CD63 CERK CMPK2 CMTR1 DAB2IP DDX60 DDX60L DPYSL2 DTX3L EDIL3 EEF1B2 EEF1G EEF2 EIF2AK2 EIF3L EPSTI1 ERO1A EXT1 FAM111A FASN GNB4 GPX4 GSDMD GTPBP2 H1-0 HELZ2 HERC5 HERC6 HES4 HSH2D HSP90AB1 HTRA1 IFI16 IFI27 IFI30 IFI35 IFI44 IFI44L IFI6 IFIH1 IFIT1 IFIT3 IFIT5 IFITM3 IRF7 IRF9 ISG15 ISG20 LAP3 LGALS3BP LNPEP LY6E MAP2 MDK MOV10 MTCH1 MX1 MYD88 NAPA NDUFA2 NDUFAF8 NT5DC2 OAS1 OAS2 OAS3 OGFR PARP10 PARP12 PARP14 PARP9 PAX6 PFDN5 PHPT1 PIK3AP1 PLSCR1 PML PNPT1 PPM1K PRKD2 PSMB8 PSMB9 PSME1 PTPRN2 RANGRF RIGI RNF213 RSAD2 SAMD9 SAMHD1 SCARB2 SHFL SHISA5 SLC44A2 SLFN5 SP100 SP110 SPATS2L STAT1 STAT2 TAP1 TAP2 TDRD7 TMA7 TNFSF10 TRAP1 TRIM14 TRIM21 TRIM25 TRIM5 TRIM56 TXNIP UBA52 UBA7 UBE2L6 UNC93B1 UQCRB USP18 XAF1 ZCCHC2 ZNF75A
Column: media-3.xlsx-Sheet1-Proliferating_cells_MDA5_946T_-_Ctrl_vs_IFNa_48_h

Genes (15): ACTG1 BUB3 DTYMK FUS GRIPAP1 ISCU KRT18 PSIP1 RAD23A RTRAF SERF2 SERPINF2 SRP9 XBP1 ZWINT
Column: media-3.xlsx-Sheet1-Proliferating_cells_MDA5_946T_-_Ctrl_vs_poly_I_C_24_h

Genes (5): ARL6IP4 MAPK3 SERF2 SRSF1 STMN1
Column: media-3.xlsx-Sheet1-Proliferating_cells_MDA5_946T_-_Ctrl_vs_poly_I_C_48_h

Genes (5): COA3 FUS GOT2 MIF RTRAF
Column: media-3.xlsx-Sheet1-Proliferating_cells_MDA5_946T_-_Ctrl_vs_CVB3_24_h

Genes (6): ARL6IP4 EIF4A2 ENO2 GOLM2 REEP5 UBE2D3
Column: media-3.xlsx-Sheet1-Proliferating_cells_MDA5_946T_-_Ctrl_vs_CVB3_48_h

Genes (154): ACTR1B ADA2 ADGRL1 AGAP1 AP3D1 ARHGEF12 ARL3 ARL6IP4 ARLN ARRDC3 ASS1 ATP5F1D BEX1 BHLHE40 BRI3BP BRWD3 BTBD2 C12orf57 CADPS CALR CBR1 CCNB1IP1 CCNG1 CCT6A CD99 CDC42BPB CDK18 CHID1 CHMP5 CHP1 CLCN5 CNIH1 COX7A2L CPEB2 CTNND2 CTSB CXorf38 DCAKD DCTN3 DLG4 DPP7 EIF2A EIF2S3 EIF3F EIF3H EMC10 ENSA ENTPD6 EPCAM EVA1B FBXO6 FBXW5 GBP3 GNAQ GNG4 GOLGA3 GPAA1 GPR180 GPX4 H2BC21 HCFC1R1 HDLBP HEXB HINT1 HSP90B1 HTATIP2 IDS INPP5A IRGQ ITGA3 KCMF1 KDM2A KIF1A LAMP2 LAPTM4A LEPROTL1 LGALS8 LRP3 LRRC41 MAP3K15 MGAT4B MLLT6 MMP24OS MTA1 MTCH1 MUC3A NCSTN NDUFA2 NR1D2 OAZ1 ORMDL3 PATL1 PCGF2 PCSK1N PDIA3 PDIA5 PEG10 PERP PGD PHKB PI4KB PITPNM2 PITRM1 POMGNT1 PPL PPP1R15B PPP2R3B PPP6R1 PPT1 PRDX4 PRKACA PSMA3 PSMB5 PTPRF RAB8A RABL6 RACK1 RAP2C RCAN2 REEP5 RFX3 RTL8C SAT1 SAT2 SDK1 SLC25A5 SLC4A8 SLC9D1 SMDT1 SOS2 SPCS1 ST6GAL1 STARD10 STUB1 STX12 SYT7 TBCC TBL1X TENT5A TICAM1 TIMP2 TMEM50A TRAFD1 TXNDC5 TXNL4A UBE4B UBL3 UNC13A UNC80 VLDLR VPS26B WSB2 XIAP ZNF687
Column: media-4.xlsx-Sheet1-Table_listing_MDA5_946T_DEGs_found_in_the_various_intersections_of_Fig_3c_Venn_Diagram

Genes (22): ATRNL1 AZI2 CCNL2 CNTN1 DDIT4 ELF1 GPC1 GRN ILRUN IP6K1 ITM2B LIPA LONRF2 MVB12B PMVK SCLT1 SLC7A5 SPEN STAT3 TIMM10 TMSB4X UBE2QL1
Column: media-4.xlsx-Sheet1-Unnamed_1

Genes (22): ACO1 AGTRAP APOBEC3F BMF CASR CLCN7 CPE FSTL5 HES1 IFIT2 MT-CO1 MT-CO2 MT-CO3 MX2 NMI PLAAT4 SEC11C SLFN5 SP140L TMEM140 UBA7 XAF1
Column: media-4.xlsx-Sheet1-Unnamed_2

Genes (272): ABAT ACACA ACP2 ACTB ACTG1 ADAR ADCY1 AGO2 AGRN AHCY AKT3 ANKFY1 ANXA6 APMAP APOL2 APOL6 ARB2A ARFGEF3 ASB1 ATP5MC2 ATP5ME ATP5MG ATP9A B2M BRD2 BRPF3 BST2 BTN3A2 C1QL1 C6orf62 CACNA2D1 CALD1 CAMK2N1 CAPN2 CASTOR2 CBX5 CCNI CD63 CD68 CD74 CDS2 CEACAM1 CERK CHMP3 CHPF CIRBP CLIP3 CLN3 CMPK2 CMTM4 CMTR1 CNP DAB2IP DCX DDB1 DDOST DDR1 DDX60 DDX60L DNAJA1 DNPEP DPH5 DPYSL2 DSTN DTX3L DYNLT1 ECE1 EDIL3 EEF1B2 EEF1G EEF2 EIF1 EIF2AK2 EIF3A EIF3L EIF4A2 EIF4B EIF4EBP2 EMC7 EPSTI1 ETV6 EXT1 FARP1 FASN FOXP1 GABARAP GABRB3 GDI1 GPR37 GRINA GSDMD GTPBP1 GTPBP2 GYG2 H1-0 H3-3A HADHA HELZ2 HERC5 HERC6 HIPK2 HNRNPUL1 HSD17B14 HSH2D HSP90AB1 HSPA8 HSPD1 HTRA1 HUWE1 IFI16 IFI27 IFI30 IFI35 IFI44 IFI44L IFI6 IFIH1 IFIT1 IFIT3 IFIT5 IFITM3 IGBP1 IRF9 ISG15 ISG20 ITM2C KIF5C LAP3 LGALS3BP LGMN LRCH2 LY6E MAGED1 MAP1B MAP2 MAP2K2 MAVS MAX MDK METRN MOV10 MT-ATP6 MT-CYB MT-ND3 MT-ND4 MT-ND5 MX1 MYD88 MYO1D N4BP1 NAPA NDUFA13 NDUFAF8 NECTIN2 NOP53 NPDC1 NRXN1 NSA2 NT5C3A NT5DC2 NUB1 NUDT3 OAS1 OAS2 OAS3 ODC1 OGFR OPTN ORAI2 OXA1L PAPSS2 PARP10 PARP12 PARP14 PARP9 PCBD1 PCGF5 PFDN5 PGLS PHF11 PHPT1 PIK3AP1 PLA1A PLSCR1 PML PNPT1 PNRC1 PPIB PPM1K PRDX2 PRKD2 PSMB10 PSMB8 PSMB9 PSME1 PTK2B PTPRN2 PTPRS QARS1 RAB13 RAB3B RAB4A RABGAP1L RABGGTB RBCK1 RIGI RNF11 RNF19B RNF213 RSAD2 RUNDC3A S100A6 SAMD9 SAMHD1 SCARB2 SEC11A SERPING1 SESTD1 SHFL SHISA5 SLC12A7 SLC25A28 SLC25A3 SLC25A6 SLC35F5 SLC7A2 SMG5 SMIM32 SND1 SNRPN SP100 SP110 SPATS2L STAT1 STAT2 STMN2 SYAP1 TAP1 TAP2 TAPBP TDRD7 TMBIM1 TMEM62 TMSB10 TNFSF10 TOMM20 TOMM7 TRAPPC9 TRIM14 TRIM21 TRIM25 TRIM5 TRIM56 TTC3 TXNIP UBA52 UBE2L6 UNC93B1 UQCRB USF2 USP18 USP25 USP34 UXT VAT1 VIM WDR13 XBP1 YWHAE ZC3HAV1 ZCCHC2 ZNFX1
Column: media-4.xlsx-Sheet1-Unnamed_3

Genes (371): A1CF AACS ABCA3 ABL1 ACSL3 ACVR1C ADAMTS2 ADCY2 AIG1 ALG13 ALKBH5 AMPD2 ANAPC15 AP2A1 APEX1 ARGLU1 ARL2BP ARL4D ASIC4 ASPHD1 ATOSA ATOX1 ATP6V0E1 ATRAID ATXN2 ATXN7L3 ATXN7L3B BAG1 BAK1 BCAR1 BCOR BLCAP BLTP3A BLZF1 BTG1 C19orf53 C21orf58 C4orf33 CACNA1C CADM3 CALB2 CALM3 CAMLG CARS2 CCNY CCT3 CD164 CD24 CD47 CDCP1 CDK16 CDKN1C CEBPB CEBPG CFL2 CHGA CHMP2A CHRNA3 CLCN3 CLN8 CLTA COL4A5 COMMD7 COPG2 COX4I1 CPNE1 CPQ CRMP1 CSDE1 CSNK1A1 CSNK2A2 CSTF2T CTSA CTSL CTXN1 CUL3 CXCL16 DCAF10 DCDC1 DCP1A DCTN2 DGKQ DHCR24 DHDDS DHRS7 DIP2C DNASE2 DNMT3A EEF1A2 EIF3D EIF3E EIF3M EIF4H ELF4 EMC4 ENPP2 ENTPD4 EPN1 ERAP1 EVL FAAP20 FAM222A FKBP1B FLYWCH2 FMR1 FNBP4 FNIP2 FOCAD FURIN FXR1 FYCO1 GALNT11 GALNT13 GAS2L3 GATD1 GCC1 GMDS GMPR GNB1 GNG12 GNS GOSR1 GPBAR1 GPD1 GPR107 GUCY2C HBS1L HCN2 HDDC2 HEATR5B HERC2 HERPUD1 HEXA HEXIM1 HM13 HMGCL HNF4A HSPA1B HSPA5 HTATSF1 IDH1 IGF2R IGFBP5 IGSF1 IL10RB ILK IMPDH2 INO80D INSM1 INTS3 IRAK1 JUNB KATNAL1 KCNMA1 KIAA1191 KLHDC3 KLHL2 LAMP3 LETMD1 LIN7A LMO2 LRATD2 LRP10 LTA4H LTBP3 M6PR MACF1 MACO1 MAF MALSU1 MANSC1 MAP1LC3A MAP3K12 MAPKAP1 MARCHF8 MARCKS MARCKSL1 MCF2L MCRIP1 MDH2 MEGF8 MGAT4A MIA3 MLST8 MSRA MUC13 MYBBP1A MYDGF MYEF2 MYG1 MYL6B MYO16 MYO1C MYO5B NBEA NBN NCOR2 NDUFA10 NDUFA11 NDUFB5 NECAB3 NEFL NEU1 NEURL1 NHERF1 NMT1 NONO NR3C1 NSMF OAZ2 OLA1 OS9 P3H1 PABPC4 PAM PANK3 PARM1 PBX1 PBXIP1 PCBP2 PCDHA4 PCSK2 PCYOX1 PDIA6 PGRMC2 PHF1 PI4KA PIM2 PINK1 PKN1 PLXDC2 POLR1D PPDPF PPFIBP2 PPP1CC PPP1R9B PPP2R5B PPP3CB PRDX6 PRKCA PRKCSH PRKDC PRPF39 PSD3 PTDSS1 PTMS PTPN3 RAB11FIP1 RAB26 RALGPS1 RAP1GAP2 RBM3 RBMX RBP1 RCN1 RETREG3 REXO2 RFX5 RGL2 RGS2 RHOA RIMBP2 RIMS2 RIPK1 RLIM RNF114 RNF43 SCG3 SCGN SDC4 SDK2 SDR39U1 SEC22B SEC61A1 SEMA5A SEPHS2 SERBP1 SERF2 SERPINI1 SESN2 SEZ6L SF3B3 SGCD SH3BGRL SH3GL2 SHC2 SIL1 SIPA1L3 SLC2A11 SLC30A8 SLC30A9 SLC37A4 SLC39A10 SLC43A3 SMAD3 SMARCAD1 SMIM7 SMPD1 SOD2 SORL1 SPATC1L SRP9 SSU72 ST3GAL3 STK39 STRAP STX3 SWI5 SYT13 SYT16 SYTL1 TAOK1 TCEAL5 TIMM13 TM9SF4 TMED9 TMEM109 TMEM179B TMEM219 TMEM59 TMEM63C TMEM97 TMEM9B TMPRSS6 TNR TOMM6 TOMM70 TOP1MT TP53INP2 TPGS1 TRAF7 TRIP12 TRIQK TRIR TRO TSC2 TSHZ2 TUBA4A TUBB2B TUBB3 TUBGCP2 TUT4 TXLNA TXNL1 UBC UBE2V1 UBXN1 UBXN6 UCK1 UNC13B USH1C USP9X VAMP8 VPS39 VPS54 VPS72 VWA5B2 WBP4 WDFY1 WNK1 WSB1 WSCD2 WWC3 XAB2 XPNPEP1 XRN1 YBX1 YWHAQ ZBTB33 ZC3H4 ZMYND11
Column: media-4.xlsx-Sheet1-Unnamed_4

Genes (88): ACHE ADIPOR1 ADPRS AHR AKAIN1 ALDH2 APLP1 APPL2 ARFGEF2 ASPH ATP5PF BCL7A BIK BRI3 C12orf75 CBX6 CELF1 CLPTM1L CLSTN2 CNIH2 CYB5R3 DOK6 DPP4 DSG2 ERRFI1 FOXA1 GLRA3 GLYATL1 HAGH HDGFL3 LEMD2 LRIF1 LRIG3 LURAP1L MAP6 MAPK8IP1 MITF MT-ND4L MUL1 MXRA7 MYH10 NEFM NEGR1 NFATC4 NFE2L1 NFE2L2 NNT NREP OCLN PAK6 PLIN3 PLXND1 PPIC PRADC1 PRDX5 PRKD1 PSMA4 PSMF1 PTPRN RELN RGS4 RTN3 SCP2 SEC14L1 SEC62 SLC25A39 SLC26A11 SLC29A4 SLC41A3 SMARCA2 SRPRA ST6GALNAC6 SUSD6 TMEM123 TMEM8B TMX1 TP53INP1 TRIM26 TSPAN7 TUSC3 UTP6 VEGFB WASHC4 YEATS2 ZBTB10 ZBTB20 ZMIZ2 ZNF264
Column: media-4.xlsx-Sheet1-Unnamed_5

Genes (21): ABHD12 C1GALT1C1 CGN DAGLA DDIT3 DUSP10 FAM107B FRRS1L GLS GPC6 HIRA JUND MTURN NLRC5 PLPP3 PPP1CA RNF31 RTP4 TERF2IP TMA7 ZBTB4
Column: media-4.xlsx-Sheet1-Unnamed_6

Genes (169): ABL1 ACP2 ADCY1 AGPAT1 APP ARCN1 ARLN ARRDC3 ASPHD1 ATXN2 ATXN7L3B AZI2 BRD2 BRPF3 C6orf62 CADM1 CADPS CALD1 CD164 CD59 CDH1 CHGB CHMP5 CLIP3 CLN8 CNDP2 CNIH2 CORO7 COX7C CRELD1 CSDE1 CTSA CTSB CTSD CTSL CXorf38 DCAF7 DCDC1 DDX24 DHCR24 DLG4 DZIP3 EIF6 EMC7 ENTPD6 EPCAM EPHX1 ERAP1 ERO1B ETV6 EXT1 FKBP10 FMR1 GDI2 GNS GPR107 GRIPAP1 HEXB HIPK2 HSF1 HSP90B1 HSPA5 HSPE1 IARS2 ILRUN IMMP1L IMMT IP6K1 KCMF1 KLHDC8B KRT8 LAMP2 LAPTM4A LEPROTL1 LINGO1 LMX1B LNPEP LRCH2 LRPAP1 LRRC41 MAGT1 MAPK3 MED29 MGAT4B MLLT6 MT-CO2 MT-ND5 MTCL2 MTSS2 MVB12B MYO18A NBEA NDEL1 NDUFS5 NEDD8 NEU1 NHSL3 NONO NUB1 NUCB1 ORAI2 OXCT1 PATL1 PBX2 PBXIP1 PDIA3 PDIA5 PDIA6 PFN1 PGLS PGRMC2 PI4KB PITPNM2 PLXNA1 PPIB PPP1R15B PPP2R5B PPT1 PSMA3 PYGO2 RAB8A RCN1 RETREG3 RIMS2 RING1 RIPK1 RNF19B RTRAF SCGN SERPINF2 SERPINI1 SHROOM3 SIL1 SLC25A5 SLC29A4 SLC30A1 SPINT2 SQSTM1 SRPRA SST ST6GAL1 STAT3 SUMO3 SYP TIMM17B TMBIM1 TMEM109 TMEM184B TMEM50A TMEM59 TOM1L1 TRIM26 TSR3 TXLNA UBC VAMP8 VPS39 WASHC4 WDFY1 WDR74 WIPF2 XAB2 XIAP YKT6 ZC3H15 ZFAND3 ZNF638 ZNF687 ZNF821
Column: media-4.xlsx-Sheet1-Table_listing_MDA5_627_DEGs_found_in_the_various_intersections_of_Fig_3c_Venn_Diagram

Genes (38): ACTB ASB1 ATP5IF1 ATRN CHPF CLTA COA8 COX7A2 CTXN1 CUL3 EIF3D GNG10 HSPA8 HUWE1 IGBP1 ITM2C KIF5C LONRF2 MAP2K2 MGST3 PCGF3 PERP PLXND1 PRDX5 PRMT1 PSMB5 PTPRS RAB22A RNASEK RNH1 SELENOH SOS2 STRAP TTC3 VAT1 YWHAE YWHAQ ZSCAN18
Column: media-4.xlsx-Sheet1-Unnamed_10

Genes (28): AGTRAP BIK DCTN4 DUSP1 ELL2 EYS FBXO6 GPC6 GPR37 GPX3 HINT1 IFITM3 IRF7 JUNB MTURN NRCAM PHF11 PHF3 PJA2 PRDX2 SEC11C SESTD1 SLFN5 TBC1D16 TMEM140 TMEM256 TOMM6 VEGFA
Column: media-4.xlsx-Sheet1-Unnamed_11

Genes (288): ABAT ACTG1 ADAR ADCY2 AGO2 AGRN AHCY ANKFY1 ANXA6 APMAP APOL2 APOL6 ARB2A ARL3 ARMCX1 ASS1 ATP5F1E ATP5MC2 ATP5ME ATP5MG ATP6V1H ATP9A ATRNL1 B2M BLTP2 BST2 BTN3A2 C12orf57 C1QL1 C4orf33 CACNA2D1 CALM3 CALR CAMK2N1 CASTOR2 CBX5 CBX6 CCNB1IP1 CCNG1 CD63 CD68 CD74 CEACAM1 CEBPZOS CERK CHID1 CIRBP CLCN3 CLN3 CMPK2 CMTM4 CMTR1 CNP COMMD6 COX7A2L CPE CSNK2A2 CSTB DAB2IP DCX DDB1 DDR1 DDX60 DDX60L DNAJA1 DNPEP DPH5 DPYSL2 DSTN DTX3L ECE1 EDIL3 EEF1A2 EEF1B2 EEF1G EEF2 EIF1 EIF1B EIF2AK2 EIF3A EIF3F EIF3H EIF3L EIF4A2 EIF4B ENPP2 EPSTI1 FARP1 FASN FLYWCH2 GABARAP GABRB3 GNAQ GPX4 GRINA GRN GTPBP1 GTPBP2 GYG2 H1-0 H2BC21 H3-3A HADHA HELZ2 HERC5 HERC6 HEXA HNRNPUL1 HSD17B14 HSP90AB1 HSPD1 HTRA1 IDS IFI16 IFI27 IFI30 IFI35 IFI44 IFI44L IFI6 IFIH1 IFIT1 IFIT3 IFIT5 IREB2 IRF9 ISG15 ITGA3 ITM2B KIF12 LAP3 LGALS3BP LGMN LRP11 LY6E M6PR MAGED1 MAP1B MAP2 MAPK8IP2 MARCKSL1 MAX MDK METRN MIF MOV10 MT-ATP6 MT-CO3 MT-CYB MT-ND3 MT-ND4 MT-ND4L MTCH1 MTCH2 MTCL3 MX1 MYD88 MYDGF MYL6B NAPA NCSTN NDST1 NDUFA13 NDUFA2 NDUFAB1 NDUFAF8 NDUFC2 NECTIN2 NMT1 NOP53 NRXN1 NSA2 NT5C3A NT5DC2 OAS1 OAS3 OAZ1 ODC1 OGFR OPTN OS9 PAPSS2 PARK7 PARP10 PARP12 PARP14 PARP9 PCSK1N PFDN5 PHPT1 PLA1A PLSCR1 PML PNPT1 PNRC1 POLR1D POLR2L PPM1K PRAF2 PRKD2 PSMB8 PSME1 PTBP3 PTPRF PTPRN2 QARS1 RAB13 RAB3B RAB4A RABGAP1L RABGGTB RACK1 RBCK1 RCAN2 RFX3 RIGI RNF11 RNF213 RSAD2 RUNDC3A S100A6 SAMD9 SAMHD1 SAT2 SCARB2 SEC11A SH3YL1 SHFL SHISA5 SLC12A7 SLC25A1 SLC25A3 SLC25A6 SLC26A11 SLC7A2 SMG5 SMIM32 SND1 SNX1 SP100 SP110 SPATC1L SPATS2L SRP9 STAT1 STAT2 STMN2 TAP1 TAP2 TAPBP TBCC TDRD7 TENT5A TIMM10 TMA7 TMEM62 TMSB10 TNFSF10 TOMM20 TOMM7 TRAPPC9 TRIM14 TRIM21 TRIM25 TRIM5 TRIM56 TRIP12 TXNL4A UBA52 UBA7 UBE2L6 UBE4B UBL3 UFC1 UNC93B1 UQCRB USF2 USP18 USP25 VIM VWA5B2 WDR13 WSB2 XKR7 ZBTB4 ZC3HAV1 ZCCHC2 ZNFX1
Column: media-4.xlsx-Sheet1-Unnamed_12

Genes (176): AACS ACVR1C ADGRL1 AKT3 ANXA4 APOB ARPC1B ARSI ATP5F1D ATP5PB ATP6V1F B3GAT1 BBLN BTBD2 C19orf53 CADM3 CALB2 CAMLG CAPN2 CARS2 CCNI CCNY CCT6A CDC42BPB CDHR2 CDS2 CEBPG CHGA CHMP2A CHMP3 CHMP4B CHP1 CNTN1 COX20 COX8A CREG1 DCAKD DHRS2 DIP2C DPP6 DPP7 EFNB1 EIF2A EIF3E EIF3M EIF4EBP2 ENO1 EPS8L3 EVA1B FFAR1 FOCAD FYCO1 GAP43 GCNT3 GNB2 GNG4 GPR68 GRIA3 GSE1 H2AJ HABP4 HCN2 HDDC2 HDLBP HPSE HYOU1 IDH1 IER2 IFT57 IGF1R IMPDH2 INSR IRAK1 IRGQ ISYNA1 KCNMA1 KDELR2 KLHL36 KRT7 LIPA LRATD2 LRPPRC LTA4H MACF1 MAFB MAP1LC3A MAP2K6 MAP6 MED8 MEGF8 MET MIA3 MICOS10 MTA1 MYEF2 MYG1 N4BP1 NECTIN1 NEURL1 NFKBIZ NHERF1 NME4 NPDC1 NR3C1 NSMF OXA1L PABPC4 PACSIN3 PAM PCBD1 PGD PHKA2 PHKB PITRM1 PLEKHF2 PLXNA2 POLR2B POMGNT1 PREPL PRKACA PRKDC PRPS1 PSD3 PSMB10 RAB3IL1 RALGPS1 RGS2 RNASE4 RUSF1 SAMM50 SDK1 SDK2 SEC61A1 SEMA4B SERBP1 SERPINB9 SETD5 SF3B3 SGCD SH3BGRL SKI SLC25A14 SLC25A4 SLC37A4 SLC38A3 SLC39A9 SLC9D1 SMAD5 SNX2 SRSF5 STARD5 STC2 STX10 STX17 SWI5 TCEAL8 TCN2 TFRC TMEM35B TMEM37 TNFRSF1A TRAF7 TRAPPC1 TUBB3 TXNDC5 UNC13A UNC13B UNC80 USP34 USP9X VLDLR WDR83OS WIPI2 WSCD2 ZBTB46 ZMYND11
Column: media-4.xlsx-Sheet1-Unnamed_13

Genes (489): ABHD12 ABHD14A ACD ACHE ACO1 ADRM1 AFF4 AGA AGFG1 AGT ALDH1A1 AMACR ANKRD11 ANKS1A ANXA10 AP1M1 AP2A2 AP3B1 AP3D1 APOBEC3F ARAF ARF1 ARF4 ARF6 ARFGAP1 ARFGAP2 ARFGAP3 ARFGEF3 ARL15 ARL5B ARL8A ARMCX2 ARX ASPH ATF3 ATF4 ATF7IP ATN1 ATOX1 ATP1B1 ATP6V0E1 BACC1 BAK1 BCL2L1 BCL6 BCL7B BMERB1 BMF BMP5 C11orf58 C14orf132 C3orf52 CADM4 CAMSAP3 CARHSP1 CASK CBFA2T2 CBX4 CCDC9 CCDC92 CD200 CD47 CD99L2 CDC34 CDC37 CDC42EP3 CDCP1 CDK18 CELF1 CEP63 CGN CHD2 CHD4 CHKA CKB CLCN7 CLOCK CLPTM1 CLSTN1 CLSTN3 CMIP CMTM3 CNIH1 CNPPD1 CNPY3 COQ9 COX10 COXFA4L3 CPEB2 CPQ CPSF2 CRK CRYBA2 CSRP1 CTNND1 CTNND2 CTSZ CXCL16 CYB561 CYB5B CYTH3 DAGLA DAP DCAF5 DCP1A DDRGK1 DDX23 DHCR7 DKK3 DNAJA3 DNALI1 DNASE2 DNTTIP1 DOK6 DPF2 DPP4 DRAP1 DSG2 DSP DYNLL2 DYNLT1 E2F4 ECH1 EDEM2 EFR3A ELAPOR1 ELF3 ELK4 EMC9 EP300 EPS8L2 ERBB3 ERG28 ERGIC2 ERGIC3 ERP44 ESD ESYT1 EWSR1 EZR F10 FADS1 FAM174B FAM219A FAM234A FAM53C FBRS FGD4 FGFR2 FOXA1 FOXP1 FOXP4 FURIN FXR1 FXYD3 G3BP2 GBA1 GCG GGA2 GLA GLS GLUD1 GLUL GLYATL1 GMDS GMPPB GNL3 GOLT1A GOPC GPBP1L1 GPKOW GPR142 GPRC5C GPRIN1 GSN GSTK1 GTF2F1 GUK1 H1-10 H1-2 HES1 HES4 HEXIM1 HIRA HMG20A HMGCS1 HNF4A HNRNPDL HSD17B10 HTATIP2 HYAL2 ID1 ID3 ID4 IFITM2 IGFBP3 IGSF8 IL6R ILF2 INPPL1 IRX1 ISG20 ITGB5 JPT2 JUND JUP KANSL1 KANSL3 KCTD16 KCTD2 KDM2A KDM5C KHSRP KIAA0513 KIF5B KLF4 KMT2D LAMP1 LATS1 LEMD2 LENG8 LGALSL LIMD1 LMAN2 LOXL4 LPCAT1 LPIN2 LRCH4 LRP10 LRSAM1 LSS LY6H MACROH2A2 MAD2L1BP MAF MAGED2 MAL2 MANF MAOA MAP2K7 MAP3K15 MAP4 MAPK8IP3 MAT2A MCFD2 MDM4 MED1 METTL9 MEX3C MFAP2 MKNK2 MLF2 MMP24OS MOCS2 MOGS MPDU1 MRFAP1L1 MSANTD4 MTDH MTHFR MUC3A MUS81 MVK MYO16 NAV1 NCKAP5L NDUFS4 NDUFV3 NECAP1 NEGR1 NEUROD1 NFE2L1 NFE2L2 NGDN NINJ1 NKIRAS2 NLGN2 NOVA2 NPLOC4 NR1D2 NRBP1 NREP NSD1 NSDHL NSF NSG2 NSMCE3 NUDCD3 OCLN OGFOD3 P2RX4 P3H3 PALLD PCGF5 PDE4D PDLIM4 PDXK PDZD2 PEA15 PEX19 PGAP3 PHC2 PHF1 PHF12 PIK3AP1 PITPNA PLCB1 PLEKHG6 PLEKHM2 PLIN3 PLPP3 PLPPR5 PNRC2 POFUT1 POGK POLR2A POM121 PPP1CB PPP1R37 PPP4C PRDX4 PRKCE PRKD1 PRPF38A PRRC2A PRSS8 PSMA4 PSMC4 PSMD13 PSMF1 PSPC1 PTK2B PTPA PTPN1 PTPN23 PXK QRICH1 QSOX1 R3HDM4 RANGAP1 RAP2B RAP2C RASGRF1 RAVER1 RBM10 RBM42 RBM47 RBP1 RDH11 REC8 RELL1 RENBP RGS3 RGS4 RHOB RHOG RNF114 RNF31 RNF4 RNF40 RNF8 ROCK2 RRBP1 RRP36 RTF1 RTN4RL2 RUFY3 S1PR2 SACK1B SACK1F SAE1 SAP30BP SAT1 SCAMP2 SCD SCG2 SCN3B SDF4 SDHB SEC24C SELENOK SERPINA10 SERPINE2 SERPING1 SERPINH1 SERTAD2 SF3A2 SFXN1 SGPP2 SGTA SH3RF1 SH3RF2 SHC1 SIN3A SLC25A11 SLC35B1 SLC35F6 SLC3A2 SLC43A3 SLC7A8 SMAD2 SMARCA2 SMARCB1 SMARCD1 SMCR8 SMTN SNRPC SNX6 SPECC1L SPINT1 SPOCK3 SPRYD3 SRCAP SREBF2 SRP68 SSR2 SSTR2 ST14 ST6GALNAC6 STAP2 STARD10 STK11 STRIP1 STRN4 STX1A STXBP1 SYMPK SYT4 SYT7 SYVN1 SZRD1 TBC1D17 TENT5C TFE3 TGFBR2 TGOLN2 THUMPD1 TIMP2 TIPARP TM2D3 TM4SF4 TM9SF1 TM9SF4 TMED1 TMED5 TMED9 TMEM11 TMEM129 TMEM167B TMEM179B TMEM185A TMEM248 TMEM63C TMEM9 TMUB1 TP53INP1 TPM1 TPP1 TRAK1 TRIM24 TSPYL1 TSPYL4 TUBGCP2 TUFT1 TXNDC15 UBAP1 UBE2G2 UBE2H UBXN2A UCK1 UCP2 USP22 VHL VMA12 VMP1 VPS25 VPS4A VSTM2L WDR82 WEE1 YEATS2 YJU2 YPEL5 YWHAG YY1AP1 ZC3H7B ZNF264 ZNF592 ZNF609
Column: media-4.xlsx-Sheet1-Unnamed_14

Paper: PMC12776413 (part 8 of 14)
